Paper: PMC12046421
Gene lists read by software from the paper's tables and supplementary files (Rummagene). Names were converted to human gene symbols, whatever the organism studied; row order is not kept.

Column: SC-016-D5SC00125K-s001.pdf-143-S1
Genes (14): BBS9, C12orf57, C2, C3, C4A, C5, C6, C7, C9, NUCLEOLIN, PLAC8, POLR3H, SUPT20H, TBL1XR1
